Gene lists read by software from the paper's tables and supplementary files (Rummagene). Names were converted to human gene symbols, whatever the organism studied; row order is not kept.

Genes (35): AMIGO2, BTG1, BTG2, CDKN1A, CDKN1B, CEBPA, CHPF, CITED2, COX7B, DTX1, ERRFI1, ETFB, FLT4, FOXC1, H2AX, HDAC5, HMGCS1, HPGD, HSD3B7, INSIG1, KMT2D, MTRF1, MVK, NOTCH1, PHB1, PIGQ, PPP1R15A, PRF1, RGS16, RNF11, SLC2A1, TLE3, TMEM97, TNC, TRIO
Column: 41419_2024_6693_MOESM2_ESM.xlsx-GSEA_Hallmark_C0_C6_C10-Unnamed_3

Genes (45): ATP1A3, AXIN1, BTG1, CALCB, CCL5, CDKN1A, CDKN1C, CLTB, COX4I1, CPOX, CSAD, DHCR24, DTX2, ETFB, GLDC, GTF3C5, HMGCR, HSD17B14, HSPA13, IGSF1, INSIG1, IRS2, LSP1, MRE11, NR3C1, PMPCA, PNPLA8, PRF1, PTCH1, RAPGEFL1, RPL6, SAT1, SDC2, SDC3, SECTM1, SEMA3B, SLC2A3, SPARC, TLE1, TMEM97, TNFAIP3, TSKU, WASL, WIZ, XYLT2
Column: 41419_2024_6693_MOESM2_ESM.xlsx-GSEA_Hallmark_C0_C6_C10-Unnamed_5

Genes (44): ADAMTS1, AKT2, AQP3, BCL2L10, BSG, CA2, CACNA1H, CCDC106, CCL22, CCND1, CELSR2, CITED2, CYP46A1, DLL1, EGFR, FADS2, FDXR, FOXO3, GMPPA, GNAI1, IPO7, IRS2, JUNB, KIF5B, MDK, MRPL34, MT2A, NFIL3, PIM1, PIM3, RAPGEFL1, RPS6KA2, RXRB, SDHC, SEC61A1, SLC2A8, SMAD6, SNRPD2, SPR, TM7SF2, TSPAN7, UPP1, VEGFA, ZFP36
Column: 41419_2024_6693_MOESM2_ESM.xlsx-GSEA_Hallmark_C0_C6_C10-Unnamed_10

Genes (48): ABCB11, ABCC3, ACADS, ADAM23, APOL6, CCND1, CLCN2, CNTRL, CYP7A1, DNAJB9, ERBB2, FADS2, FDXR, GCH1, GPER1, HEY1, HSD11B2, HYAL2, ICAM1, IER2, JAK2, KLF10, LMNB1, NCOR2, NES, NFIL3, NKD1, NOS1, PGLS, PHB2, PPP2CB, QSOX1, RHOT2, RNF19A, RORA, SAT1, SCD, SDHD, SLC2A3, SLC37A4, SMAD7, SNRPD1, SOX9, STC2, STX5, SULT1A1, TRIM25, ZFP36
Column: 41419_2024_6693_MOESM2_ESM.xlsx-GSEA_Hallmark_C0_C6_C10-Unnamed_11

Genes (45): AKT2, BCKDHA, BSG, CBX8, CIRSR, COX7C, CTSB, CYP26B1, DNAJB1, EBP, ENO3, EPHB3, FADS1, GLRX, GLS, GNAI2, GPC1, HES6, HEY2, HMOX1, HSD11B2, IMPA2, KDM6B, LDLR, LGALS3, MYC, MYOF, NCK2, NCOR2, NDRG1, NR3C2, PLAU, PNN, PTK2B, RPS6KA2, SDHB, SEMA4D, SNN, SOCS1, SOX9, SYBU, TSPAN4, UPP1, WNT6, ZMIZ1
Column: 41419_2024_6693_MOESM2_ESM.xlsx-GSEA_Hallmark_C0_C6_C10-Unnamed_12

Genes (44): AIFM3, AKT1, AP3S1, ARFIP2, BRS3, C5, CALB2, CAPN5, CAPN9, CBR1, CCL5, CCND1, CCND3, CD14, CD70, CDKN2AIP, COX7A2L, CTSF, DNAJB9, FADS2, FRAT1, GFUS, ID2, IRS2, JAK2, KCNK15, KLF10, MAP2K3, MAP4K1, MDK, ME2, MGAT1, MIGA2, MPC1, NF1, NIBAN1, NSDHL, NXF1, PGLS, SIRPA, SPEG, SYNCRIP, TEAD4, ZC3H12A
Column: 41419_2024_6693_MOESM2_ESM.xlsx-GSEA_Hallmark_C0_C6_C10-Unnamed_13

Genes (45): ACTN3, ADAM17, BAK1, BCL2L11, CA2, CDH4, CISH, CLIC2, CMKLR1, CTSD, DGAT1, FDX1, FOS, FOXO3, G6PD, GABARAPL1, HEY1, HK1, ID1, IKBKG, JAG1, JAK2, KCNMB1, KHNYN, KNTC1, MAP3K1, MCL1, MYH9, NOS1, NTF3, PDK3, PGLS, PIM1, PMEPA1, PMVK, PRKAR2B, PTTG1, RXRA, SLC38A2, SNRPD3, SPHK1, TSC22D1, UQCRFS1, XBP1, ZFP36L1
Column: 41419_2024_6693_MOESM2_ESM.xlsx-GSEA_Hallmark_C0_C6_C10-Unnamed_14

Genes (45): ACAA1, ARG2, ATP6AP1, CA2, CBFA2T3, CDK5R1, CHKA, CKB, DUSP1, DVL2, ECH1, ERBB2, FADS1, FBXO7, GALNT3, GFUS, GPER1, JUN, JUNB, KCNK15, KCNN1, LDLRAP1, MT2A, MYC, NDRG1, NHERF1, NTF3, OPRK1, PGLS, PMEPA1, PTK2B, RIPK1, RRAS, SC5D, SERTAD3, SLC30A1, SPR, SPTAN1, STARD4, TSPYL2, TTR, TXNL4A, UNC13B, VDAC3, ZBP1
Column: 41419_2024_6693_MOESM2_ESM.xlsx-GSEA_Hallmark_C0_C6_C10-Unnamed_15

Genes (42): ACLY, ACTN2, AKT2, AMACR, ATP6V1G1, CA2, CDK5RAP2, CHST8, CTNNB1, DCXR, EGR3, ENO3, ERMAP, FDXR, GAMT, GFRA1, HMGCS1, ID3, IER2, IL15RA, ITGB7, JUP, KPNA2, LDLR, ME2, MEF2D, NCOR2, NKX3-1, NMI, NOS1, PRKACA, RAD23A, RPS6KA2, SLC16A3, SLC38A2, SOCS1, SPHK1, STMN1, TPI1, TSC22D1, VDAC2, ZFP36
Column: 41419_2024_6693_MOESM2_ESM.xlsx-GSEA_Hallmark_C0_C6_C10-Unnamed_16

Genes (42): ADCY9, ARHGEF11, CISH, CKB, CREG1, DHCR24, DHPS, DPYSL4, EMP3, FDFT1, FOS, G6PD, GADD45B, H4C3, HK1, HLA-B, HMGCS1, HYAL2, ICOSLG, IGF2, JUNB, LSS, MAP4K2, NBN, NPC1, PDK2, PHYH, POR, PPARD, PRMT2, RXRA, SC5D, SKIL, SLC16A3, SPEG, SPHK1, SPTB, TAP1, TGFB1, TOMM70, VDAC1, ZBP1
Column: 41419_2024_6693_MOESM2_ESM.xlsx-GSEA_Hallmark_C0_C6_C10-Unnamed_17

Genes (44): ANXA9, ATP6AP1, DCXR, ECH1, FOS, FST, GADD45B, GAMT, GCH1, HMOX1, HYAL2, IGFBP5, IL15RA, ISCU, KDM6B, KPNA2, LHPP, MEST, MMP9, NDST2, NIBAN1, PDK2, PDZK1, PIM1, PNRC1, PXMP2, RAB40C, RARA, RBM5, SIRPA, SKIL, SPHK1, STARD3, SUN2, SYTL2, TACR1, TAP1, TENT5C, TPI1, TSC22D1, TSPO, TST, VBP1, VCAM1
Column: 41419_2024_6693_MOESM2_ESM.xlsx-GSEA_Hallmark_C0_C6_C10-Unnamed_18

Genes (41): ACAA1, ANK1, BNIP3L, CAT, CBFA2T3, CHPF2, DCXR, DHCR24, DMPK, DUSP1, ECH1, EIF1AX, FDFT1, FDPS, FKBP4, GADD45A, GADD45G, GAMT, GCH1, HMOX1, HOMER1, IGFBP3, IKBKG, IRF1, JUNB, JUP, KLF10, KLHDC3, LBR, MEST, MT2A, PLEKHG2, PMAIP1, SLC30A3, SLC6A12, SORD, SQLE, SREBF2, TAPBP, TRAFD1, UQCRB
Column: 41419_2024_6693_MOESM2_ESM.xlsx-GSEA_Hallmark_C0_C6_C10-Unnamed_19

Genes (40): ACSL3, BID, CACNA2D2, CHKA, CHPF2, CHST8, CKM, CLEC4A, COX15, DLGAP5, DST, EGR3, FDXR, GAA, GCH1, GPX3, IGFBP3, IL1B, KAT2B, KCND1, KHNYN, LDLRAP1, NBL1, NCBP2, NCOR2, NDUFC1, NFKBIA, PGD, RALGDS, RHBDF2, SCD, SLC30A3, SPHK2, SQLE, STARD4, TAP1, TAPBP, TGIF1, UQCRC1, ZFP36
Column: 41419_2024_6693_MOESM2_ESM.xlsx-GSEA_Hallmark_C0_C6_C10-Unnamed_20

Genes (40): ACTN2, BANK1, BIK, CA12, CDC25A, CHKA, CKM, CTSD, DCC, DDIT3, DENND2B, FOS, FOXC1, GAMT, GCH1, GSN, HAS1, HELLS, IL15RA, JUNB, KLF6, MAP1S, MERTK, MGST3, MIF, MMP11, PCYT2, PEX11G, PPP2R5B, PTGR1, RNF123, RPL22, SCD, SDHD, SIK1, SLC25A10, TAP1, TDRD7, TUBB2B, UNC13B
Column: 41419_2024_6693_MOESM2_ESM.xlsx-GSEA_Hallmark_C0_C6_C10-Unnamed_21

Genes (41): ADAM17, ALDH8A1, ANGPTL4, BAIAP2, CEP131, COX17, CTH, DCN, DGAT1, DTNB, DUSP2, FASN, FDX1, GPC1, GPX1, GPX3, H1-0, HMGCS1, IRF4, MAP4K2, MINDY1, MMP14, PARP14, PDZK1, PGF, POR, RARA, RFC3, SLC30A1, SRD5A3, SYTL2, TAP1, TFDP2, TRAFD1, TRIB1, TSC2, TSPYL2, UBE2E1, XBP1, YKT6, ZBTB16
Column: 41419_2024_6693_MOESM2_ESM.xlsx-GSEA_Hallmark_C0_C6_C10-Unnamed_22

Genes (42): ACLY, ATP5MC3, BHLHE40, CAT, CD302, CHKA, CTPS1, DDIT3, DDIT4, DUSP2, FKBP4, FOS, FST, GCH1, GPX3, IRF1, JUN, JUP, KRT31, MAF, MARK2, MTHFR, MYCN, NCOR2, NDUFS3, NFKBIA, NPC1, PFKM, PIM1, PLCL1, PLPP3, PPP1R3C, RHOB, SEMA3B, SHROOM2, SPAG4, SPHK2, TFAP2C, TIPIN, TRIB3, TSC22D1, VEZF1
Column: 41419_2024_6693_MOESM2_ESM.xlsx-GSEA_Hallmark_C0_C6_C10-Unnamed_23

Genes (40): ACTN2, ANKZF1, ATP6V1F, B3GALT6, BANK1, BIN1, COPZ2, COX7A2, CSNK1D, DCC, DDAH2, DDIT4, DUSP1, DUSP2, EED, GAA, GADD45B, H2AJ, HMBS, ID2, IL1B, IRF7, LSS, MVD, NBL1, NME1, NTRK3, PKP2, SCD, SIGMAR1, SLC1A4, SLC25A5, SMAD7, SQSTM1, TENT5C, TFAP2C, TGFB1, TKT, TST, VAV2
Column: 41419_2024_6693_MOESM2_ESM.xlsx-GSEA_Hallmark_C0_C6_C10-Unnamed_24

Genes (40): ADCY1, ALDOA, CAT, CCNA1, CCNA2, CHST1, COL6A2, DHCR7, FKBP4, FXN, GADD45A, GCH1, GPD1L, HAGH, HBEGF, HMBS, IRF4, IRF7, ISG20, KAT2B, MAP3K1, MAPK13, MRPL15, MYH9, NHERF1, PAX3, PNRC1, PTGES, RIPK2, SORBS1, SPRY2, ST14, TAP1, TRAF4, TRIB3, TSC1, TSC22D1, TUBB, TXNIP, ZBTB16
Column: 41419_2024_6693_MOESM2_ESM.xlsx-GSEA_Hallmark_C0_C6_C10-Unnamed_25

Genes (40): ABCG2, ACTC1, ADRA2C, ATF3, BIK, BMPR1B, CCL5, CDH13, CLDN6, DDIT3, DDIT4, DGAT1, DHCR7, DUSP1, EGR3, FKBP5, FOS, GADD45A, HUS1, IRF2, MGLL, MTHFR, NINJ1, PSMA6, RHOF, RNF123, SERPING1, SLC25A10, SLC25A11, SLC29A1, SLC6A12, SREBF2, TAP1, TIMM50, TNFSF9, TOB1, TPST1, TRAF1, TRIB1, TRIB3
Column: 41419_2024_6693_MOESM2_ESM.xlsx-GSEA_Hallmark_C0_C6_C10-Unnamed_26

Genes (39): ACTN4, ADRA2C, ANGPTL4, ASB13, AVL9, BAIAP2, BCAM, BGN, CD151, CTH, CTPS1, DNAJB4, EFNA3, FOS, HBEGF, HOMER2, HSPA2, IRF7, ISCU, LCP2, MRPL11, NBL1, NFASC, NHERF1, NINJ1, NUPR1, PAPSS2, PC, PDAP1, PLCL1, PPP1R15A, PTGES, SEC24D, SLC22A4, SQLE, TENT5C, TFDP1, TIPARP, ZBTB16
Column: 41419_2024_6693_MOESM2_ESM.xlsx-GSEA_Hallmark_C0_C6_C10-Unnamed_27

Genes (35): ACTC1, ALDOA, ATP5MC1, CFD, COL5A1, FKBP5, FOS, GTF2F1, IGFBP3, IGFBP4, KDM3A, KLF5, LCP2, MADD, MSC, MXD1, NDUFB7, NDUFB8, PPARD, PSMA4, PTGES, RBCK1, RHOB, SCD, SIGMAR1, SLC1A4, SLC66A2, SMC1A, TAP1, TFDP2, THNSL2, TUBG1, TXNIP, UGCG, WFS1
Column: 41419_2024_6693_MOESM2_ESM.xlsx-GSEA_Hallmark_C0_C6_C10-Unnamed_28

Genes (37): ABCB6, ADCY1, ARTN, BIN1, BMP1, CDC25A, CDH13, CKAP5, DCXR, DLK2, DPYD, EMP1, EPHX1, FASN, FKBP4, FKBP5, FOS, FOXO3, GAA, HAGH, HBEGF, HDAC5, IL23A, IRF9, ITIH4, LDLR, MMP9, MUC1, NDUFB6, NFKBIA, PRDX3, PSMA2, RETSAT, SIAH2, SQSTM1, TENT5C, VAMP5
Column: 41419_2024_6693_MOESM2_ESM.xlsx-GSEA_Hallmark_C0_C6_C10-Unnamed_29

Genes (35): ABCB8, ADORA2B, AHCY, AMFR, BAIAP2, BCR, BGN, CHST4, CLNS1A, CTF1, DCXR, EGR1, GAPDH, H1-0, IGSF3, IRF9, LDHA, LY6E, MGST3, MVD, NDRG1, NME1, NR4A1, NR4A2, OPTN, PPP2R2C, RARA, S100A4, SCD, SIK1, SLC1A4, STC2, TAP1, TOB1, VAV2
Column: 41419_2024_6693_MOESM2_ESM.xlsx-GSEA_Hallmark_C0_C6_C10-Unnamed_30

Genes (34): ADAM15, B4GALT7, BAZ2A, CAV1, CLDN6, COL6A2, CTH, DCN, EDAR, EGR2, FLII, FOS, FOXO3, GRPEL1, H1-2, HSPA2, LATS1, LRIG1, LY6E, MCM2, MMP14, MMS22L, MYOF, NDUFB4, NHP2, PLAC8, RETSAT, SIDT2, SLC7A2, SQSTM1, TOB1, TRIB1, TRIB3, ZC2HC1C
Column: 41419_2024_6693_MOESM2_ESM.xlsx-GSEA_Hallmark_C0_C6_C10-Unnamed_31

Genes (36): ACTC1, AEBP1, ATF3, BHLHE40, CCNA1, CLIP2, COL2A1, COX11, COX17, DHCR7, EGR3, EIF5, FOS, FSCN1, GNE, IDH2, ISG20, KLHL24, KRT17, MAPK11, NFIL3, NLRC5, OSBP2, PDLIM3, PLPP3, PPOX, PPP1R15A, RAD51C, RRAGD, SH3BP5, SHMT2, SLC1A5, TAX1BP3, TMEM164, VDAC3, XRCC3
Column: 41419_2024_6693_MOESM2_ESM.xlsx-GSEA_Hallmark_C0_C6_C10-Unnamed_32

Genes (34): ABCG2, ACTC1, AMPD3, ARHGAP10, BCL2L2, CACNA1H, CACNA2D2, CDC34, CKB, COL2A1, DDIT3, DEPDC1, GCH1, HAS1, HES1, IDI1, IRF1, MRPL23, MVD, MYOF, NDUFB3, NDUFV2, NOD1, NUPR1, PDLIM3, PFKFB1, PKP2, PLXNB2, RAP1GAP, SLC22A1, SNRPG, SQSTM1, TOB1, TST
Column: 41419_2024_6693_MOESM2_ESM.xlsx-GSEA_Hallmark_C0_C6_C10-Unnamed_33

Genes (32): ABCB6, ADCY6, ANKRA2, ATF3, ATP6V1D, BIN1, BMP1, CKMT2, CKS2, CTH, DDIT4, FBLN1, FDFT1, FKBP2, FOS, GADD45A, HELZ2, MEST, MYH9, NDUFB2, NECTIN4, NFKBIA, PNRC1, PODXL, RBCK1, RHD, SLC22A4, SRSF3, STC2, STK25, TG, YPEL1
Column: 41419_2024_6693_MOESM2_ESM.xlsx-GSEA_Hallmark_C0_C6_C10-Unnamed_34

Genes (34): ADAM15, ATP5MC2, ATP5MG, BIRC5, CCNE1, CDC34, CRB3, DCN, FDFT1, FKBP4, GPAT4, GPC1, HBEGF, IGSF3, IL1B, INCENP, ISG20, LHX2, LPIN1, MAGIX, NCOR2, PPP1R15A, PRDX2, SDC3, SH3BP5, SLC1A5, SOCS3, STAG3, SYNGR2, TIPARP, TNFSF9, TOMM40, VDAC1, XBP1
Column: 41419_2024_6693_MOESM2_ESM.xlsx-GSEA_Hallmark_C0_C6_C10-Unnamed_35

Genes (34): APOD, APOL6, ARHGEF6, ATP5MF, CCNA1, CD207, CDC42EP4, COQ8A, CRAT, DDT, EEIG1, FGF18, IRF1, KDM4B, LCT, LRIG1, MXI1, NAA38, NCOR2, NDRG2, NFAT5, PGF, PLXNB2, PNRC1, PPP1R15A, PPP2R2C, SEC14L1, SHMT2, SLC66A2, SNRPA1, TGFA, TIMM13, TST, TXNIP
Column: 41419_2024_6693_MOESM2_ESM.xlsx-GSEA_Hallmark_C0_C6_C10-Unnamed_36

Genes (31): B4GALT7, CEBPA, CEBPB, CKB, CXCL12, CYP1A1, DCTPP1, DECR1, EFNA1, EPB41, ERH, FGF18, FSCN1, GLRX, HMOX1, ITGB1BP2, KLF2, MICB, MSH5, NDUFB1, PMAIP1, PSMD13, RAP1GAP, SOCS1, SQSTM1, STK25, TFAP2C, TRIB3, TSPAN13, UBC, UCP2
Column: 41419_2024_6693_MOESM2_ESM.xlsx-GSEA_Hallmark_C0_C6_C10-Unnamed_37

Genes (31): ANKZF1, ASF1A, ATP6V1F, BCL2L2, BMPR1B, CACNA1H, CCL5, CEBPD, COQ8A, CXCL12, CYP1A1, DSC2, EGR3, FGF18, FOSB, HBQ1, HES1, HPRT1, HTRA2, ID2, INSIG1, MEF2D, MYH9, NF1, NR4A2, PLK4, PSMB10, RETSAT, SLC6A6, UCP2, YPEL1
Column: 41419_2024_6693_MOESM2_ESM.xlsx-GSEA_Hallmark_C0_C6_C10-Unnamed_38

Genes (30): ASB7, ATP5ME, CDC42EP1, COX7A2, CYP17A1, CYP1A1, DAPP1, DCAF11, DLG5, DNAJB9, FDFT1, FKBP4, FOSL1, FOXO3, GPC1, GPRC5C, JUN, KLF6, LHX9, MXD1, MYH9, NHERF1, PDLIM7, PRPS1, RABEP1, RELA, RGS16, SRSF7, TFAP2C, VCAM1
Column: 41419_2024_6693_MOESM2_ESM.xlsx-GSEA_Hallmark_C0_C6_C10-Unnamed_39

Genes (30): ANKZF1, ATF3, BCL11B, CLCN3, CYC1, EEIG1, EFNA3, EHD1, FABP5, FDPS, GCH1, GLRX, GNE, IDH1, KIF2C, MAGIX, MAP3K1, MVD, NFIL3, NPTXR, PCNA, PGRMC1, PLXNB1, PRPS2, RBM38, SELENOW, SLC29A3, ST14, TGFA, TIMM10
Column: 41419_2024_6693_MOESM2_ESM.xlsx-GSEA_Hallmark_C0_C6_C10-Unnamed_40

Genes (28): ARHGEF2, CCL5, CDCA3, COQ8A, COX5A, DHCR7, EFNA1, EGLN3, EVL, FKBP4, FN3K, GALK1, GSN, LYSMD2, MICB, MXD4, PCNA, PPP1R3C, RAP1GAP, SLC19A1, SLC1A4, SQSTM1, TIPARP, TKFC, TST, UQCRQ, XBP1, XPC
Column: 41419_2024_6693_MOESM2_ESM.xlsx-GSEA_Hallmark_C0_C6_C10-Unnamed_41

Genes (29): ADD1, ATF3, BIK, CDH15, CDK5R1, CPE, CYCS, EGR3, ESRRA, EZR, FKBP4, GADD45B, GRINA, HACL2, HES1, HMGCR, IL6ST, NFE2, PER1, PSMD14, SERTAD1, SIAH2, SLC29A3, SLC3A2, SRSF1, TDRD7, TFAP2C, UQCRH, WFS1
Column: 41419_2024_6693_MOESM2_ESM.xlsx-GSEA_Hallmark_C0_C6_C10-Unnamed_42

Genes (26): AK2, B3GAT3, CCNG2, CDO1, DDT, DMPK, FOXO3, GADD45A, GLO1, GPI, KLHL24, LDLR, NBL1, NECTIN4, NHERF1, NMI, NR4A1, PTPN6, RAPGEF5, RHD, SIAH2, SLC1A5, SMOX, TIMM50, XBP1, ZNF112
Column: 41419_2024_6693_MOESM2_ESM.xlsx-GSEA_Hallmark_C0_C6_C10-Unnamed_43

Genes (23): ABCA3, AGPAT4, ARHGEF7, ATOH8, BHLHE40, CDCA8, CORO1A, CRAT, EGR3, EIF2AK1, FKBP4, IDH3G, INHBB, KLF6, MCL1, MRPL11, MRPS15, NDRG1, PARP14, PNRC1, SORBS1, SPAG4, SRSF1
Column: 41419_2024_6693_MOESM2_ESM.xlsx-GSEA_Hallmark_C0_C6_C10-Unnamed_44

Genes (23): ACACA, AMFR, ARHGEF6, ARL8A, ATP5MC1, B3GAT1, BCL6, COX7B, DDIT4, EGR1, EPHX2, FOSL2, GSPT1, HMOX1, IL6ST, MED13L, NEK7, NHERF1, OCEL1, ODC1, PARP12, SEC14L1, TOB1
Column: 41419_2024_6693_MOESM2_ESM.xlsx-GSEA_Hallmark_C0_C6_C10-Unnamed_45

Genes (23): ASL, AURKB, BHLHE40, CTNS, CXCL12, DDX21, FBN1, IDH1, JUN, MAFF, MERTK, MRPS11, MXI1, NBL1, NFKBIA, PC, PRDX3, STAU1, TIPARP, UNG, VEGFA, XRCC3, ZFP36L1
Column: 41419_2024_6693_MOESM2_ESM.xlsx-GSEA_Hallmark_C0_C6_C10-Unnamed_46

Genes (22): ABCA3, ACTC1, AURKA, BCL3, CRB3, EBP, EFNA1, EGR2, EPB41, GSTM4, H1-0, IDH2, ISG20, MRPS12, PTGES, RHOT2, RXRA, S100A4, SYT12, TSPAN5, TYMS, VEGFB
Column: 41419_2024_6693_MOESM2_ESM.xlsx-GSEA_Hallmark_C0_C6_C10-Unnamed_47

Genes (21): AMFR, ANGPTL4, CYB5R3, E2F2, EFNA3, EGR3, EPOR, ETFA, FAS, FASN, KLF5, KLF6, MAFF, MAPK13, PSMA7, PSMB5, RAD51AP1, RMDN3, SLC12A4, SOCS1, TUBGCP2
Column: 41419_2024_6693_MOESM2_ESM.xlsx-GSEA_Hallmark_C0_C6_C10-Unnamed_48

Genes (19): BHLHE40, CYC1, DCAF10, EFNA3, GCH1, GCLC, GREB1, GSPT1, HCCS, ISG20, JAG1, MYD88, NFIL3, PSMC3IP, PXN, RAB40C, SCD, SORBS1, TRIP10
Column: 41419_2024_6693_MOESM2_ESM.xlsx-GSEA_Hallmark_C0_C6_C10-Unnamed_49

Genes (19): ATP6V1F, BHLHE40, CCNB2, CCNG2, COQ9, DCAF11, DHCR7, ETFB, JUP, MKNK2, NEDD9, PC, PFKP, PRDX3, SERPINH1, SMAD3, SYT12, TNFSF9, TSPAN13
Column: 41419_2024_6693_MOESM2_ESM.xlsx-GSEA_Hallmark_C0_C6_C10-Unnamed_50

Genes (18): ATP5ME, BHLHE40, CLCA2, COL5A1, DLG5, EXOSC7, F10, FASN, GADD45B, KATNB1, MRPL34, ORC6, PEX14, PLXNB2, PTX3, RBM38, SC5D, SLC6A9
Column: 41419_2024_6693_MOESM2_ESM.xlsx-GSEA_Hallmark_C0_C6_C10-Unnamed_51

Genes (16): ARTN, BAK1, BHLHE40, COX7C, GCH1, GCLM, ID2, KLC1, LDHA, LDLR, MXD1, PFKL, PRDX4, SMOX, SURF1, TCAP
Column: 41419_2024_6693_MOESM2_ESM.xlsx-GSEA_Hallmark_C0_C6_C10-Unnamed_52

Genes (16): CTH, DHCR7, GAD1, GADD45A, HDAC6, LPIN1, LRP10, MRPL35, NQO2, PRDX4, RALGDS, RIOK3, TRA2B, UCK1, UNC119, YKT6
Column: 41419_2024_6693_MOESM2_ESM.xlsx-GSEA_Hallmark_C0_C6_C10-Unnamed_53

Genes (15): BCL6, CASP7, CYTH2, DHCR7, EXOSC8, HEXIM1, IDH1, LHX9, LPIN2, NDUFA7, NEK7, NIBAN1, PFKM, PSMB2, TIPARP
Column: 41419_2024_6693_MOESM2_ESM.xlsx-GSEA_Hallmark_C0_C6_C10-Unnamed_54

Genes (15): CCNG2, CRAT, EGLN3, EZH1, FGD4, MOCOS, NDUFA6, PFKP, PMS2, PNRC1, PSMB3, PYCR1, RETREG1, ST14, TIMM17A
Column: 41419_2024_6693_MOESM2_ESM.xlsx-GSEA_Hallmark_C0_C6_C10-Unnamed_55

Genes (13): ABR, ACADM, ESR1, FOXJ2, GADD45A, GALK1, KLF2, LYAR, NDUFA5, NFE2L1, PEMT, TRA2B, XBP1
Column: 41419_2024_6693_MOESM2_ESM.xlsx-GSEA_Hallmark_C0_C6_C10-Unnamed_56

Genes (11): CTNS, DHCR7, E2F8, FAM120A, FOSL2, IDH3A, MDH1, NHERF1, RHOT2, SLC6A6, VDR
Column: 41419_2024_6693_MOESM2_ESM.xlsx-GSEA_Hallmark_C0_C6_C10-Unnamed_57

Genes (11): BCL2L11, G3BP1, GCLC, MBOAT2, MTX2, NOP56, REEP6, SDF2L1, TOMM70, VEGFA, ZBTB16
Column: 41419_2024_6693_MOESM2_ESM.xlsx-GSEA_Hallmark_C0_C6_C10-Unnamed_58

Genes (11): ABL1, ASNS, BARD1, CRAT, FUCA1, IDH1, IDH3G, MRPS22, NR4A2, PC, SNRPB2
Column: 41419_2024_6693_MOESM2_ESM.xlsx-GSEA_Hallmark_C0_C6_C10-Unnamed_59

Genes (10): BAIAP2, BUB3, EDEM1, FBXO34, FLNA, FOSL1, H2AZ1, ID2, NDUFA3, NDUFC2
Column: 41419_2024_6693_MOESM2_ESM.xlsx-GSEA_Hallmark_C0_C6_C10-Unnamed_60

Genes (10): CEP72, CYP1A1, CYP51A1, EIF4E, GINS1, H2AC25, IDH2, KLF3, NDUFC1, NFKBIA
Column: 41419_2024_6693_MOESM2_ESM.xlsx-GSEA_Hallmark_C0_C6_C10-Unnamed_61

Genes (10): CCT5, EHD1, EPOR, KRT17, NDUFA2, NDUFS8, PDAP1, PEMT, RANBP1, RICTOR
Column: 41419_2024_6693_MOESM2_ESM.xlsx-GSEA_Hallmark_C0_C6_C10-Unnamed_62

Genes (10): CEP192, DHCR24, DUT, EFNA1, FAS, NDUFA1, NDUFS6, NOP56, SLC25A38, TNFSF9
Column: 41419_2024_6693_MOESM2_ESM.xlsx-GSEA_Hallmark_C0_C6_C10-Unnamed_63

Genes (10): ACO2, CDKN2C, COX6C, H2AZ1, KIF3C, NDUFS4, NR4A1, PC, PLXNB2, SLC6A6
Column: 41419_2024_6693_MOESM2_ESM.xlsx-GSEA_Hallmark_C0_C6_C10-Unnamed_64

Genes (10): ATP5F1D, FAS, GINS3, LPIN2, MARK4, NDUFS2, PER1, RANBP1, SLC6A8, SQLE
Column: 41419_2024_6693_MOESM2_ESM.xlsx-GSEA_Hallmark_C0_C6_C10-Unnamed_65

Genes (10): BCAR1, COQ8A, DUT, FXN, GINS4, KLF6, PFKL, SLC6A9, UQCRQ, WASF1
Column: 41419_2024_6693_MOESM2_ESM.xlsx-GSEA_Hallmark_C0_C6_C10-Unnamed_66

Genes (9): ATP5PO, BCL6, DLD, GCLC, MXD1, PCNT, RPA2, SSB, SYNJ1
Column: 41419_2024_6693_MOESM2_ESM.xlsx-GSEA_Hallmark_C0_C6_C10-Unnamed_67

Genes (9): ADA, CLCF1, CYCS, MKRN1, NAP1L1, NOP16, SCD, SLC25A4, WASF2
Column: 41419_2024_6693_MOESM2_ESM.xlsx-GSEA_Hallmark_C0_C6_C10-Unnamed_68

Genes (8): CBX3, CLASP1, CTH, FH, ID2, MXD4, PA2G4, RANBP10
Column: 41419_2024_6693_MOESM2_ESM.xlsx-GSEA_Hallmark_C0_C6_C10-Unnamed_69

Genes (7): BHLHE40, CDK5R1, EIF2S1, GCLM, NDUFB8, PTGES3, SPTBN1
Column: 41419_2024_6693_MOESM2_ESM.xlsx-GSEA_Hallmark_C0_C6_C10-Unnamed_70

Genes (8): BCL3, DHCR7, DYNC1H1, NAP1L1, NDUFB7, POLE4, RAD9A, YPEL5
Column: 41419_2024_6693_MOESM2_ESM.xlsx-GSEA_Hallmark_C0_C6_C10-Unnamed_71

Genes (6): CENPE, KLF9, LRP10, NDUFB6, PA2G4, TBCD
Column: 41419_2024_6693_MOESM2_ESM.xlsx-GSEA_Hallmark_C0_C6_C10-Unnamed_72

Genes (6): HSPE1, LPIN2, NDUFB5, POLA2, RANBP9, TRIP10
Column: 41419_2024_6693_MOESM2_ESM.xlsx-GSEA_Hallmark_C0_C6_C10-Unnamed_73

Genes (6): ARHGAP27, EIF2S1, EZH1, TIMM9, TNFSF9, WEE1
Column: 41419_2024_6693_MOESM2_ESM.xlsx-GSEA_Hallmark_C0_C6_C10-Unnamed_74

Genes (6): FOSB, LSM2, NDUFB4, NFE2L1, PHF5A, SSH2
Column: 41419_2024_6693_MOESM2_ESM.xlsx-GSEA_Hallmark_C0_C6_C10-Unnamed_75

Genes (5): AIMP2, BRMS1L, MXD1, NDUFB3, SEPTIN9
Column: 41419_2024_6693_MOESM2_ESM.xlsx-GSEA_Hallmark_C0_C6_C10-Unnamed_76

Genes (10): ATF4, CHAC1, DDIT3, HMGCR, LDLR, MVD, MVK, NPC1, NSDHL, SREBF2
Column: 41419_2024_6693_MOESM4_ESM.pdf-5-Primers

Paper: PMC11066049
